Paper: PMC12528347
Gene lists read by software from the paper's tables and supplementary files (Rummagene). Names were converted to human gene symbols, whatever the organism studied; row order is not kept.

Column: 13402_2025_1085_MOESM2_ESM.xls-导出的csv-Table_S3_Differentially_expressed_proteins_between_CAFs-exo_and_NFs-exo_identifies_by_proteomics_analysis
Genes (54): SERPINE1 PROS1 ANXA1 APOH FN1 CFAP100 COL4A1 COTL1 CTHRC1 IGFBP5 CCN2 ENPP2 HBA1 PPIE COL3A1 MMP2 FBN1 A2M MMP3 COL4A2 C7 FMOD IL6 INHBA TIMP1 IGFBP2 TGFBI ITIH2 IGFBP3 SACK1B TF C4B GSN KRT10 TAGLN CXCL1 PXDN COL1A2 COL1A1 VIM CHIA MT1E ANXA2 MST1 CXCL6 CLEC3B QSOX1 MMP1 PLG LTF FABP1 LUM RGN RBP4
